Gene lists read by software from the paper's tables and supplementary files (Rummagene). Names were converted to human gene symbols, whatever the organism studied; row order is not kept.

Genes (7): BDH1, HMGCS2, HMGCL, IL6, RPS9, OXCT1, IL18
Column: vetsci-11-00405.nxml-Table_1-Gene_Symbol

Paper: PMC11436216
